Paper: PMC2967750
Source: Rummagene, which extracts columns of genes from supplementary tables. Genes are given as human symbols even where the study used another organism, and not in the table's order.

Column: 1471-2105-11-S9-S9.nxml--Gene
Caption: to have significant p-values after multiple hypothesis testing, VKORC1, CYP2C9, and QTRTD1: p-values of **4**  High/not high modelVKORC1CYP2C9QTRTD1NAT13BAT5CRPCOL1A2GGCXA2MFBXO28HSD3B7ITGA5ALS2NSUN6SORBS3
Genes (15): A2M ABHD16A ALS2 COL1A2 CRP CYP2C9 FBXO28 GGCX HSD3B7 ITGA5 NAA50 NSUN6 QTRT2 SORBS3 VKORC1
